Source: Rummagene, which extracts columns of genes from supplementary tables. Genes are given as human symbols even where the study used another organism, and not in the table's order.

Genes (1064): MYO6, EIF3I, SAP18, HMGB3, DPAGT1, PRPF8, ZFAND5, PIK3CA, CDK4, CKS2, COPE, CLDND1, UBC, SKIC8, DHX15, FKBP1A, PFKFB3, ILF3, SIVA1, PCBP2, HNRNPA3, RHOG, ATOX1, RABGGTB, RNF5, HNRNPUL1, PSMB2, NUP35, WDR45B, ANP32B, EIF1AX, GOSR2, MSMO1, PABPC1, U2AF2, SYNCRIP, RPS15, YBX3, DUSP14, SRSF3, MORF4L2, SUPT16H, IMPDH2, VDAC2, CREB5, RPL13, LTA4H, EEF1D, EAPP, UBA3, RNF220, TTYH3, UBE2E3, CYP51A1, RAP1GDS1, RPL18A, MTX1, STAM2, PSME3, ADAR, ISYNA1, MAPRE1, RIOK3, RECQL, LMNB1, HNRNPH1, CDC45, PLCXD1, SEC14L1, PPP4C, UBE2S, PBRM1, CTNND1, DCUN1D5, PITPNB, TOM1L2, SLC38A2, HM13, STIP1, GLYR1, RPS18, POLD1, CALCOCO2, RIOK1, UFC1, TCEAL4, NUMA1, RNF40, H2BC5, PSMB5, MTA1, PARP1, ASNS, NISCH, CMAS, TOM1L1, HNRNPL, LSM7, DCAF6, BRAP, RPS6, VPS26A, ANXA6, RPS15A, CHORDC1, TMED7, YAP1, CCDC14, TXNDC17, KHSRP, GTF3C4, YBX1, USP5, DHX9, NIN, TRIM32, CHMP2B, MSN, EXOSC8, EEF1G, RPS4X, BTF3, MAD2L1, RNF138, IGF2BP3, ATP2C1, CCT8, AHCY, FAF1, SLC7A5, LRRC41, EMC6, PPP2R1A, AMOT, PCNP, PRKDC, TMEM106B, MCM4, DNAJC8, PSMD1, PTGES3, ZMPSTE24, MCM3, CSTF2, RAD18, HERC1, XRCC5, C1orf115, ZPR1, NUP98, RNF185, NUDT5, BCLAF1, PSMD9, APEX1, PABPC4, TSR2, H1-3, TXLNG, FANCD2, RPL27, SLC2A1, PI4K2A, DNAJC7, SLC29A1, TARDBP, YOD1, SRP72, RPS3A, TIPIN, NOP56, POLR2E, ARL3, DACH1, NOL7, CSTB, POLH, PCGF6, TARBP1, TM9SF3, ANKRD13A, HNRNPU, SP3, AURKB, RAC1, OSGEP, VAPB, ZNF768, CENPF, RPL28, CNP, PKM, PNP, MYSM1, RPS7, HSPA4, PMM1, SH3BGRL3, GTF3C3, PSMD3, STAMBP, ATR, MAP1B, RPS14, MAT2A, SF3B2, EDF1, RPS25, HLTF, UCHL1, HNRNPR, TKT, BEX4, RPL12, MAP4, MDN1, HDAC1, PSMG3, HIF1AN, TSN, GPS1, SMARCA4, ITCH, ZMYM3, CLTC, NVL, SCD, RPL3, NUP155, PLRG1, ERGIC2, PCM1, MTHFD1, AKR1B1, GNG7, TLE3, EEF2, VTI1B, HNRNPF, CCT4, EIF1AD, SNX5, CCT2, H1-4, KHDRBS1, CUL3, H1-10, GLRX3, SNU13, DDX3X, RNF2, RPL34, RPL24, VAMP7, PHF6, ARL8B, CAPN15, USP36, RANBP1, VDAC1, GAPDH, VCP, CHCHD2, PFDN5, CUL1, LSS, USP24, LARP1, QKI, CCT5, DCAF4, USP15, CDK5RAP3, PIK3R2, ANKFY1, SALL2, TPI1, GGA1, PPP1CC, MAT2B, PGK1, TAGLN2, TMEM59, JAK1, MACO1, PSMB4, JOSD1, TSNAX, OTULIN, HMGN2, ATIC, MINDY1, HNRNPA2B1, PDCD6IP, SF1, NAP1L4, MCM2, YWHAB, ANXA2, MIB1, URB1, SNRPG, EIF3A, TOLLIP, BKGD, MARCKSL1, AMD1, SPCS1, GOLGA7, VRK1, CFL1, SRI, TMUB1, RPS12, LMAN1, PSMA6, PTBP1, DYNC1H1, PSIP1, KCTD5, BCCIP, ITM2C, LAPTM4A, H2BC11, POP7, CSTF2T, GPM6B, PRMT1, RPL15, CFAP20, ETF1, WARS1, WDR48, DRG1, SS18L2, TRIM28, RAD23B, CDC50A, METTL1, PPM1G, BIRC6, AZIN1, PPM1B, MBLAC2, RPL7A, GLOD4, AP2S1, SAMHD1, PRMT2IP, NAA10, HMGN1, RPS23, EIF3M, BAZ1B, NUP153, NUCLEOLIN, EPB41L5, RBBP7, FH, BET1L, RAD1, TIPRL, TP53BP2, DCAF8, ZUP1, ZFAND2B, SLC1A5, LIN7C, HDAC2, NOAZFP, TMPO, XRCC6, HNRNPA1, FBXO21, USP19, AAAS, TPR, EXOSC5, NAA50, LMNB2, CFDP1, SLC16A1, SOD1, TRAFD1, EIF4G1, DNAJA2, SRSF1, TCEA1, CARM1, G3BP1, VIM, SUV39H2, UBA1, DIMT1, RADX, SRSF9, BUB3, RCC2, RIOX2, ALDOA, MAGED1, RPL9, PSMD10, TCEAL8, ZNRD2, H2AX, ELAVL1, GIGYF2, PFN1, MRE11, SNW1, TIMM8B, PHGDH, RPL29, TRIM11, UCK2, PSMC1, GRWD1, DCPS, CPSF6, TBCB, SGTB, ZNF462, GLUL, RPS5, DIS3, CNN3, PPP2CA, ANP32A, NOMO1, PSMA1, DESI1, FKBP4, CCDC50, NRAS, SCYL3, NUDT21, SRSF6, RPA1, RPL30, KPNA6, PSMD8, ESD, AK2, WDR6, TMA7, PRAF2, PCNA, BRCC3, BAX, SLC25A5, TRPC4AP, PPP1CB, GPI, TMEM115, CCT3, USP22, MFSD1, LYPLA1, EIF2S2, PPP1CA, SRP54, BAG1, PSMA5, DDX39B, SNRPD3, RPL10, HNRNPH3, IRF2BP2, NIFK, XPOT, MYH10, DPY30, TCERG1, H1-2, CDC42, ETNK1, SUGT1, NOLC1, PRKAR1A, MCM7, COPS3, YWHAQ, SAAL1, UBE2K, UBA2, RPL14, PIP5K1A, ACBD3, HMGB2, PRMT5, TXNIP, PCNX3, RAN, CPNE3, CYB5R3, MARCKS, RPS29, USP25, GINM1, ACTL6A, LRRC59, PPIA, UBE2T, HTATSF1, RPS13, NFYC, PSMC3, GIPC1, GTF2I, NSDHL, UQCRH, APLP2, UBE2R2, CCNA2, CUEDC2, RAB1A, RAB11FIP5, GATAD2B, RPL18, RTCB, DCTN4, NACA, PSAT1, RHOA, SRP14, ARPC3, BAG2, EIF2B2, ZFYVE28, AASDHPPT, NOL11, ELP2, MDH1, HMGA1, COMMD4, RPSA, USP33, LARS1, HSD17B11, USP7, HGS, RPS3, DR1, PLS3, KMT5A, RNF167, CMPK1, IGF2BP1, PDE12, UBFD1, FUS, PPID, HSPA8, SF3B3, KRAS, XPO1, TOMM70, UHRF1, DCAF7, PPIL4, WRNIP1, SEC22B, IPO5, PCBP1, DDI2, YWHAG, TMX1, SMC1A, NPC1, SRSF5, CLIC4, ITM2B, USP13, XIAP, ARL6IP1, RTRAF, DEK, GMNN, TFG, KCTD10, CDC37, RHOB, CHIC2, UBXN4, S100A10, PRPF40A, RABGEF1, TMEM165, SPRTN, AMOTL1, CUL5, COPS7B, TCP1, EIF3K, BPNT1, ACTR10, PCLAF, HNRNPC, SRSF7, ASCC3, DSP, RBX1, PAICS, RBBP4, MORF4L1, SAE1, PRDX1, EIF3E, MOV10, TXN, ATXN7L3B, RFC5, PSMD13, ABCE1, HELLS, RAVER1, ARIH1, MACROH2A1, RPL23, RPN1, IDE, PA2G4, ALYREF, SMC3, VDAC3, RP2, BTF3L4, NGLY1, RPL5, MTPN, HEATR1, YWHAZ, EIF4A1, RPL13A, XPC, GNA11, PSMC2, RACK1, PPP4R2, EHMT1, GNG5, TRIP12, GJA1, OTUD7B, RNF114, RPS28, STAM, EEF1B2, AKAP12, PSMA4, CKB, KLHL11, GMPS, RPL19, PABPN1, FN3KRP, DNAJB6, ILF2, UBR7, OGT, RFC3, SCAMP1, ATF7IP, LAMTOR1, APP, PGD, MTA2, HSPH1, SF3B6, STEEP1, AP2M1, DCTN3, BANF1, DDX17, DARS1, SRPK1, CEP131, H2BC13, NAA15, HSPD1, IRS4, TXNL1, ENSA, DNAJA1, PSMD7, YEATS4, NAE1, ABCC1, COPA, SND1, RAB35, PHIP, EIF3B, CHEK1, UPF1, TBCA, RPLP2, DAG1, TOP1, LDHB, TRMT112, FAIM, UBXN7, DCTN2, TOM1, USP34, CHTOP, API5, PTMA, SLC7A1, POLR2F, SLC18B1, NDFIP2, WIZ, PRDX5, CSDE1, SQLE, RPL23A, SSB, YIPF3, FANCI, DNAJC9, NAP1L1, HSP90AB1, KIF23, RBMX, BZW1, SRP9, CPSF3, MINDY3, SFPQ, ELAVL2, TMEM230, EIF3G, HINT1, CBX1, EIF3H, ARHGDIA, BUB1B, PSMD2, ZFYVE16, PFDN2, USP14, SURF2, STMN1, TRAPPC5, PSMA3, GSTP1, STX12, AARS1, PSMA2, TARS1, CCT6A, ACLY, SF3A1, VAPA, EZR, PSMC5, RPS2, RPS27A, SCAMP3, IGF2BP2, ZC3H14, ATXN3, CCT7, STEAP3, VBP1, PEBP1, EPN1, RPP30, SBDS, RHEB, SLC19A1, EPS15L1, VAT1, EXOC4, C5orf15, PSMC6, GNAS, TP53, LBR, PSMG2, ATP1A1, ZRANB2, ATXN10, GPRASP3, POLR2A, RPS9, NUP50, NAPA, SMARCC1, NPM1, POLE2, RPL10A, TERF2IP, CBX3, RPL31, ABCF2, UCHL5, AMBRA1, NCAPG, MACROH2A2, EPB41L2, SUB1, CHMP2A, ABHD2, SACK1A, WWP1, DDX5, RPS24, KTN1, SERBP1, GLO1, HMGN5, DDB1, OTUD5, PGM3, PLAAT3, FAF2, GART, CDIP1, RPL35, UBR4, PTOV1, ATXN2L, CPNE1, SNRPA1, HNRNPAB, MYH9, SCAMP2, KPNA2, PIN1, RACGAP1, ACTR2, TTLL12, TALDO1, HECTD1, RAP1B, STX7, WDHD1, RPL37, CIAO1, SET, INTS7, PAGR1, TSPYL1, RPS16, RRP15, GDPD1, SLC5A6, MSH6, RAD23A, DDX46, RPN2, RPS20, CBX5, NONO, COPG1, UBE2N, NTPCR, RPL38, SDE2, CDC27, YWHAE, UBE2E1, SRPRB, VCL, LAGE3, RRM1, TRIM44, RPS8, UBE2L3, HPRT1, NSFL1C, LRRC20, KCTD3, RHOT1, RUVBL2, SPART, RER1, EML3, TCAF1, CACYBP, MATR3, HNRNPA0, THOC3, SEC61G, UBE2O, MINDY2, DBNL, TRA2A, ZC3H15, NEURL4, LLGL2, NEK9, UBAC1, COPZ1, MGRN1, UAP1, RPL8, SNRNP70, KPNB1, RANGAP1, ENO1, ERH, ANP32E, SSR3, RYBP, MCL1, RTL8A, PSMD4, LMNA, HUWE1, UBL5, CDC73, YARS1, RPL7, RPL6, DIAPH1, HNRNPD, SLC25A6, DTL, HNRNPDL, SKP1, GNG12, LRRC40, GABPA, CKS1B, CHMP4B, CDK2, PSMG1, CLIC1, CSNK2B, SNRPE, H2BC18, SH3BGRL2, HAT1, MAP2K6, BUD31, UBE2M, SUMO2, SMU1, RCCD1, ARCN1, SPECC1L, SUMO1, EIF2S3, PIBF1, TYMS, PDHA1, ACSL4, GRB2, SGTA, HMGN3, HDGFL2, CDC34, HNRNPM, PFDN6, PDCD5, MIF, PPP2R2A, HNRNPK, UBA6, PEX19, BCAP31, RO60, RPLP1, PGRMC1, PPIH, FBL, SUMO3, LYPLA2, TIAL1, OTUB1, USP9X, RPS17, PSMB3, RDH11, CFAP36, CDKAL1, TXNL4A, NF2, MPZL1, IST1, CAPRIN1, CBX6, CUTC, CCDC138, APEX2, IFNGR1, HDGF, SH3GLB1, NASP, COPS2, TDP2, LDHA, BTN2A1, SPOP, MCMBP, RPL11, ARIH2, MORC3, EPS15, UBR5, PENK, WDR44, UBE2G2, FAU, AUP1, GGA3, RBM39, COMT, SQSTM1, USP48, PGRMC2, DCUN1D1, BCL7A, UBXN1, UBE2D3, GEMIN6, PCMT1, UIMC1, RPL4, UNC45A, SIRT1, ARL6IP5, FIS1, EIF3D, PNMA1, CKAP2, NDUFA8, MCM6, CSE1L, GNL3, TOMM20, SCAF4, SLC3A2, NUB1, ADRM1, PCGF1, SARAF, NUCKS1, CDC42EP1, UBE2V2, DSTN, MTR, INTS13, MYC, CDC123, ZWINT, FASN, DNMT1, H4C1, GABARAPL2, PRDX6, SYAP1, SNRNP200, TPT1, POLE3, NUDC, MAGED2, FKBP3, HBS1L
Column: LSA-2021-01359_TableS1.xlsx-4_SH-SY5Y_WT_vs_KO_Statistics-Gene_names

Genes (1295): YWHAG, CCAR2, PSME2, DOK1, SMC3, JAK2, TOMM20, FSCN1, CR2, BUD31, PSMD4, RABGEF1, BCKDK, PAK2, SLFN5, WAS, LMAN1, ALDOA, RPL10, CAPN1, TOMM40, MIB1, TRAF3, ITM2C, TUBB4B, CS, EIF4A1, B2M, NUB1, VAMP8, MYO18A, WDR91, CTNND1, LSM6, FAF1, DDX17, TPP2, SLC29A1, DDX3X, APOL2, ATP5F1B, SLAMF6, ANKZF1, SNX2, GRB2, AGO2, NAP1L4, USP22, OAS2, PEX11B, SERF2, PLAAT3, CSNK2B, RPS18, IFIH1, UBXN4, DCAKD, COX7B, ELAVL1, CLPX, MVP, H2AX, YTHDF2, APRT, HDLBP, CADM1, HNRNPD, CDC37, RPL23, KDM3A, DNAJC13, TMEM230, SSR4, SLC9A7, UMPS, P4HB, HSD17B4, TNFAIP3, CPNE1, SYK, PSMD8, CCT3, PSMB2, CDK2, ARHGAP10, CHMP1B, ISG15, PGD, PSMB9, CPSF4, ATP5PB, PIP4K2A, NAPA, HVCN1, ARPC5, ITGB7, TAGLN2, PSMC6, EHD4, XRCC6, WBP2, PSMD3, ATP6V1A, HNRNPK, MCM4, ARL8A, TANK, IARS1, ZFYVE16, SEC62, TOLLIP, GRK2, TPD52, IREB2, SV2B, DCUN1D1, TTYH3, RAB3GAP2, HERC1, ZPR1, ACSL4, UBXN7, BIRC6, EIF3E, RPS13, RPL11, CHD4, SMU1, STX7, FN3KRP, PFDN6, NAA15, DDX5, LRRC59, GINM1, G3BP2, SUB1, IL2RB, NEK4, SH3BGRL3, UBAP2L, RHOG, NMT1, NUDC, UFC1, RAN, PIK3C2B, GBF1, MFF, RPL9, TAPBP, TMEM209, RNF167, TPT1, HAT1, PRKCD, NDUFS1, ERCC6L, NOB1, HK1, EIF3L, GLUL, STXBP3, CLNK, ZNF451, PPP2R1A, JOSD1, MYCBP2, TTF2, AP1M1, CXCR4, ATP5F1C, CCT6A, TNFRSF1B, ALDH9A1, HNRNPA1, STXBP2, NUP93, ERP44, RHOH, SEC14L1, BRAP, MKRN2, APOBEC3G, RUVBL2, LGMN, HNRNPM, TARS1, MYO1E, RIOK3, UCHL1, TMED9, STAT1, SCAF4, MSN, EEF2K, SF3B2, EZR, FNBP1, ANKFY1, ME2, ENO3, IAH1, KHDRBS1, IL3RA, RPSA, HSPA8, HLA-E, CSK, PTPN6, DUSP22, NAMPT, OAS3, ZNHIT6, SEC16A, NDFIP2, DDI2, WDR5, CFAP97, PSMB1, ABCC4, PRKCB, PDS5A, HDHD5, PABPC4, STK24, HLA-B, SRP14, GGA3, TMOD3, TCAF1, SMAP2, WARS1, EPRS1, RAP1B, LSS, HSH2D, ATIC, HSPA5, SNX6, DARS1, PLCG2, LDHA, HNRNPA2B1, RBM6, WDR1, UBE2Q1, PTK2B, RAB21, ABCF2, ILF2, APEX1, ATP8A1, UQCRC2, SYNCRIP, ABCB6, UFD1, ESAM, TXNL1, RBM14, OMA1, LARP4B, RPS11, RPL5, UBE2E1, EEF1G, HMGN2, PSMD13, PPP5C, SLC19A1, LCP1, KCTD10, EHD1, PSAT1, MRPS23, MIF, GCH1, ALDOC, NSFL1C, RAB1A, TECR, TRIM25, EIF2S3, HMGB2, EEF1D, HNRNPDL, PSMA5, SDHA, DOCK11, RPS21, ARPC3, L3MBTL1, SRC, RPL30, ADSS2, AP2A1, SLC38A1, YWHAE, RPN1, SYNGR2, HLA-C, SNRPG, YWHAB, IMMT, RDH11, NDUFA8, SRP72, TKT, CCT8, ABCE1, PARP9, RPLP0, HLA-DRA, ASNS, IDE, RINL, PHIP, CASP3, DOCK2, DENND4C, PCNA, GNB1, AK4, LRPPRC, STMN1, LARP1B, VPS45, NOP58, PSMB4, ARHGAP15, ACO1, SLC12A7, TMEM119, NGLY1, PSMD1, RAD21, BPNT1, TFG, PEG10, RPL21, ACSL3, TXNDC17, MS4A1, PTPRC, UBA1, HYOU1, IPO5, CCDC50, SQSTM1, ABCD3, ATOX1, PRIM2, TMEM165, CASP1, TRAP1, TIPRL, DDX50, DOCK8, HSD17B10, RPL10A, WDR45B, ANP32E, IDH3B, CCT2, NSUN2, UNC93B1, TRIM44, LEO1, MSL3, HNRNPAB, ATP1A1, CUL1, VDAC3, FAM193B, USP28, SPART, ST7, EIF4G1, MARCKSL1, SERBP1, RALA, HSPB1, BTLA, SMARCE1, PELI1, CCR7, AUP1, RPL24, SLC1A4, MAP2K3, PMVK, UBXN1, PREX1, HUWE1, SUCLG1, RPL19, AIMP1, SPTBN1, NR3C1, HLA-DMA, SMARCA5, CCT4, FBL, RPL3, TLN1, PCM1, EIF3A, USP5, GCN1, GOSR2, SUSD3, SLC7A5, EHMT1, MYO1C, PRDX2, RPL7, EDC4, FLII, RPS2, TXNIP, TSNAX, OPTN, MORF4L1, CAPN2, EIF4E, DTYMK, UGP2, TOM1L2, USP4, CBX3, ACAA1, BLOC1S2, SRSF3, CCT5, MORC3, DDX24, KCTD5, UCHL5, TMPO, DLST, RPL7A, BCKDHA, MDH1, PSMC3, GNG5, FH, SUCLA2, OSBPL3, PI4K2A, LIMD2, RPL35, PRMT5, HNRNPUL1, MOB3A, USP24, PPP2R2A, IL18R1, LRRC57, TRAF2, ANXA5, CD74, TASL, HLA-DQB1, TMSB10, USP48, OSBP, STRAP, GANAB, TMEM115, ANKRD13A, CUL5, AKAP9, PGAM5, PLEK, BCAT1, LTA4H, ARFGAP2, LYN, RNF213, CTR9, SSB, TMUB1, PAK1, PSMC5, NOAZFP, RECQL, CAPZB, PLS3, TRIP12, ARFRP1, PSMA6, RAB39B, TRADD, LAMTOR1, RPL29, TSPYL1, RAB8B, GAK, SNAP23, CD44, SCAMP1, LARP4, HSPA4, PDHA1, IQGAP1, HSPA9, VDAC2, PHC3, UPF3B, BTK, SGTA, RPL31, SH2B2, MALT1, HADHB, ATP2B1, STK11IP, GPR183, MACROH2A1, PLCXD1, PARP10, UBA6, AZIN1, ITSN2, ARL6IP5, GIT1, TALDO1, NDE1, H2BC13, TIMM10, ITCH, TM7SF3, HLA-DRB1, MTX1, UPF1, SUMO1, GDI2, CDIP1, ZWINT, CMIP, PPM1G, HLA-DQA1, PTBP1, YWHAQ, UBE2Z, CPNE3, EXOC6B, MYO6, EPS15, PLEKHO2, SP100, RABGAP1L, RAB35, YWHAZ, WIPF1, STX4, UBE2J1, LARP1, PCID2, PSMA2, AHR, CYRIB, VAMP5, OLA1, PPP1CB, SHMT2, ACSF2, RAB9A, CARS1, IFIT3, MICAL1, DIP2B, VTI1B, PRXL2B, UBE2L3, PELO, UIMC1, CBX5, CAMK2D, CAP1, HCK, PSMA1, RPS12, FABP5, ACADM, NMT2, FKBP1A, CLTA, UBE2G2, CLIC6, BCL2L10, SEMA7A, LGALS8, IFIT2, IRF7, USP13, RAD23A, STAT3, AFF1, ADH5, FASN, LDHB, RPL22, WDHD1, HSP90AB1, PTGES3, FARSB, CSDE1, PNP, NRAS, H4C1, TMSB4X, CDK5RAP3, VPS26A, XRCC5, RAC2, MYL6, VPS13C, PSMA4, PSMC1, SF3B3, PARK7, PCBP2, PSMD2, PRPF8, RTCB, BAG2, PFKP, HNRNPF, NASP, SF3A2, IDH2, RPS5, HNRNPU, PDE5A, VIM, LAPTM4A, MINDY2, APOBEC3C, NANS, SNRNP70, SLC20A1, PSMG1, PBDC1, STAM2, MED18, SCARB1, VAV1, MCM3, CLIC2, GMPS, ILRUN, SMC1A, PRKAR1A, ERH, THOC3, KIF23, NAP1L1, STX3, HNRNPR, BCL2L1, POMP, LAT2, RAD50, CHMP4B, AKR1B1, RPS6KA3, DHX9, SLK, TUBB, DAPP1, SRP9, GAPVD1, MYH9, CYTIP, PI4KA, SLC3A2, SAMD4B, GNG2, TSSC4, RPLP2, TARDBP, HM13, CCT7, PTBP3, MTDH, BTF3L4, EDC3, INTS7, IL32, RAB7A, POLR3A, IKZF3, TRAFD1, KCNN4, SNRPA1, CD2AP, LSP1, SUCLG2, AARS1, IKBKG, ZNF207, DDX39A, NUP210, ILF3, STAM, SF1, RRM1, CHMP2A, PRMT2IP, EIF3B, PDLIM1, TIFA, SLC2A3, FAF2, SNRNP200, PSMD7, SACK1A, CPSF2, MCL1, NEK6, PDIA3, CAPRIN1, PDHX, ESD, ATP2C1, ANXA6, COPG1, PACS1, CELF1, TXN, SLC2A5, MAT2B, BUB3, LRRC58, OTUB1, KIF1C, NAGK, MCM5, IRF4, PLSCR1, YWHAH, GAPDH, MFSD1, NFX1, MRPS9, YARS1, PGK1, DUT, ATP11A, TDP2, COPA, PABPC1, DNAJC5, TRIM28, PLD1, GFUS, SEC22B, MCM6, LASP1, SLC43A3, ITGB1, DNMT1, ICAM1, SCP2, DHRS7, ATAD3A, FGR, PPA1, EEA1, BCAP31, EEF1B2, EP400, NMI, BIN3, AHCY, XPNPEP1, ARIH1, PSMG3, UFL1, SPATS2L, UBA3, CLINT1, ARCN1, AAMP, KPNB1, CHIC1, RPL23A, ACTR3, ITM2B, BASP1, CNP, LMNB2, USP3, ARID1B, TOMM34, CD27, LRSAM1, PDS5B, RPL15, USP9X, TRIM32, LARS1, CRYZ, TBL1XR1, ANP32A, CANX, RANBP9, USP7, UBE2R2, MDFIC, RAVER1, UBE2K, DCPS, ARHGEF1, NUDT21, SCAMP3, PPID, CCDC124, MYO9B, H2BC5, HNRNPC, WWP1, GLS, HGS, ARPC2, ADAM8, CTPS1, CNDP2, JAK1, RO60, EIF2S1, HSP90AA1, POLD1, CUEDC2, SCAND3, ZC3HAV1L, MPRIP, GRIPAP1, RPL18A, GPI, CFAP58, NOP56, TSR3, DESI1, IGF2BP3, CORO1A, SLC15A4, CTNNBIP1, LMNA, ARHGDIB, IDH1, PGAM1, BAG1, TCAF2, VAMP7, GIGYF2, GSTK1, USP10, ARPC5L, UBE2M, H1-5, ANKHD1, TPD52L2, BZW1, ENO1, GCSAM, SLC16A3, NUP133, ABCC1, PSME3, CFAP20, HNRNPA3, RAB5B, AACS, NUCLEOLIN, SBDS, SLC16A1, HNRNPH2, PDE4D, COPB2, RACGAP1, PITPNB, TAP1, GSN, NUMA1, H2BC14, TMEM59, NUP37, MYO1G, LYPLA1, EPN2, CLTC, TMED10, BRCC3, NFKB2, SBF1, MAGED1, SORD, GSS, RFTN1, ADAM10, RASSF2, ENDOD1, RPL18, CAV1, SMARCC1, CCDC69, HSP90B1, PDXK, IDH3A, ACTB, TRAF1, CD79B, MIOS, PHF11, TBCA, RER1, PFN1, ADAR, MBLAC2, NSDHL, IRAK1, SRSF7, UBE2G1, NAA50, ECH1, BTF3, TM9SF3, SNRPD2, TPM4, CUL3, STK10, GSDME, EIF3I, BAX, FAU, TBCB, BET1L, SLC39A7, GNAS, PSMC2, CDC42, MCM7, CRYZL1, ARL8B, RPL35A, SND1, TCEAL4, ANXA7, LDLRAD4, HECTD1, XPO1, TFRC, RPS3, RPS15A, KIAA0586, SPCS1, NUP155, SAE1, COPZ1, RHOT2, USP36, H1-3, SLC25A5, FNDC3A, TRIM26, PCLAF, SRPRB, CCDC22, CKS2, NONO, PIK3R6, PPP1R16B, BTN2A1, RNF185, PDE4A, MTHFD1, OTUD5, ADSL, DRG1, APOL3, CFL1, SARM1, RPS9, PFKL, APBB1IP, SNX3, MAPRE1, TUFM, PEX3, RACK1, ITGB2, RPS25, YBX1, RPS15, FDPS, SPTAN1, EDF1, HNRNPH3, EMG1, VAV2, DNAJB2, MAP4K1, C3orf38, CD83, PPAT, ZC3H15, RHOT1, STOML2, ATXN10, SNU13, PSMG2, UBAC1, USP14, RBX1, HADHA, SHOC2, CMPK1, GOLGA7, G3BP1, H1-4, OSBPL8, LAP3, FANCD2, PI4K2B, ACKR3, FERMT3, SCAMP2, SNRPB2, FKBP8, CYBB, RDX, PRDX1, LAPTM5, SEC31A, EMC7, MATR3, RPL34, PMPCB, GFPT1, SLC43A1, RPS7, RPS27A, ANKIB1, PPP4C, NACA, ERI1, SRP54, PDCD4, RPS24, HPRT1, RPS17, TNIP1, PARP14, FAS, UBE2I, RPS8, SLC1A5, HLA-A, RHOA, IMPDH2, ACTBL2, FADS2, SERPINB9, MARCKS, ATAD1, RPL6, SH2D3C, NUDT22, PDCD6IP, H1-2, RAD18, GART, PPIA, TRIM38, GSDMD, ABI3, TCERG1, SNX8, HNRNPA0, RFC5, LAMTOR4, TRIM22, PIP5K1A, CAMSAP2, BIRC3, VTI1A, EIF2AK2, PITPNA, PRMT1, TPI1, ISG20, GBP2, ARHGEF2, DNAJA1, PIK3AP1, NEK9, CALCOCO2, PCBP1, SUGT1, PRRC2C, LMNB1, CMAS, MAT2A, RPS3A, PSIP1, PFAS, DTX3L, ADO, RNF168, ACLY, DIS3, SRSF1, UBR4, DNAJA2, EPS15L1, YIPF3, SLC38A5, QRSL1, UBA2, CELF2, PHGDH, ECD, SIT1, CDC50A, LSM14B, XPC, MYDGF, RNF5, RNH1, GNB2, ACO2, HNRNPL, RUVBL1, NECAP2, WRNIP1, GCLC, IFI16, RAB13, TMEM43, GLRX, FANCI, UTP15, POGZ, ATP10D, SLC5A6, EPN1, CLIC1, CALR, ADRM1, PSD4, RPS16, RARS1, SLC2A1, GNG7, ASCC3, UBE3A, FTO, IRF5, MSMO1, RPS6KA1, BLK, TOM1, RBMX, CD46, EVI2B, ZNF462, MPG, PLIN3, AGPAT5, TUBB2B, RCHY1, BCL10, ATXN3, RPS4X, HSPH1, EIF3D, MTPN, RNF122, PSMA3, RASSF6, RPL27A, RPS27, POLR2A, STIP1, KRAS, CLIC4, TYW1, UGDH, SET, LCK, CD22, PSMD10, SEMA4A, ARHGDIA, VCP, LMAN2, TACC1, CLEC17A, SLAMF7, FCRLA, GIT2, SKP1, DSTN, RNF114, UQCRC1, ATP11B, LGALS1, RPL13, GBE1, TCP1, ITM2A, KARS1, DBI, IL21R, AIFM1, RASA3, SFT2D2, HSPD1, TUBA4A, ACTR2, BLVRB, SLC25A6, UBE2T, FKBP4, AP2M1, PRKCSH, DYNC1H1, GYG1, MDH2, PSMB5, PTMA, NPM1, RAD23B, YOD1, RANBP1, PML, CTPS2, PARP1, CHIC2, CFAP36, SQLE, HACL1, HNRNPH1, RPL4, F11R, GMPPA, USP34, PRKDC, PHB2, ABCB1, CYP51A1, CCND2, WDFY4, MX1, WIZ, RCN2, DDB1, GSTO1, PRPSAP2, PSMC4, BLVRA, SEC24A, PKM, PAICS, NARS1, CD40, SUPT16H, FDXR, IFITM1, IFNGR1, UBE2N, RPL14, SPCS3, PFKFB4, VDAC1, RPS20, SARNP, ARPC1B, GNA11, PLEC, USP20, POLR2B, TAP2, GABARAP, ATP5F1A, EEF2, SUMO2, EIF1AX, APEH, SFPQ, RPS6, SKIC8, EVI2A
Column: LSA-2021-01359_TableS1.xlsx-5_LCL_Original-Gene_names

Genes (448): CFL1, CCT2, RACK1, CAP1, TMSB4X, PCNA, UBE2E1, LCP1, CCT7, CCT8, LTA4H, RABGEF1, PSMA4, DIP2B, PTGES3, HVCN1, UBXN4, TDP2, TRIM26, CFAP36, ARL8B, RPS3A, ANKRD13A, TMEM59, GPI, PSMA6, PCBP1, TCP1, RNF213, FNBP1, SCP2, FANCD2, PSMC2, ASNS, PDE4A, EPS15L1, STAT1, HNRNPA0, PTMA, RPS8, FAM193B, AAMP, UBE2I, DOCK8, AP1M1, NONO, BAX, FABP5, H1-5, RPL7, LAPTM5, PLEK, SLC16A1, TPT1, GART, ARPC5, RPL35, CDC42, HYOU1, MS4A1, ATP8A1, SLC2A3, SCAMP3, TNIP1, TARDBP, CLIC1, MARCKS, RPS7, PTBP1, STK24, GNG2, RPLP0, ZC3H15, RPL3, RFTN1, HMGB2, TNFAIP3, UBA1, SGTA, RRM1, NDE1, SLC19A1, PSMD7, CDC37, GBP2, RPL4, KPNB1, MIB1, PFN1, CCND2, SNRNP70, NFX1, MSN, BRAP, SHOC2, UBE2K, TACC1, PRIM2, OTUB1, PPA1, HADHA, SEC22B, ITSN2, MAPRE1, RPL10A, PDLIM1, USP14, IL21R, PABPC1, PDHA1, SLC43A3, LDHA, RUVBL1, HNRNPD, HSPA5, HSP90AA1, OLA1, ESD, SRP54, CBX5, ANP32A, RPS13, PAK2, RPL11, HPRT1, RAN, LMNB1, TPP2, MATR3, IFIT3, TRIM22, RAB35, VPS45, CSK, XRCC6, RPL6, SLC38A1, GNG5, ITGB2, ATP1A1, TUBA4A, NUCLEOLIN, DDI2, SLC16A3, SLC15A4, PSMA5, YARS1, ACTR3, CCT4, HNRNPH3, UPF1, NPM1, ABCC1, MYO1G, DCUN1D1, AHR, RCHY1, TRAP1, DDX3X, WARS1, PSMD1, TMEM165, NAMPT, COPA, CYRIB, RHOG, CAPZB, ZNF207, H1-3, WDR91, UGDH, RECQL, CBX3, IL3RA, CCT3, EHD4, EIF4A1, PIP4K2A, YWHAB, SRC, ATIC, RPS27A, NDUFA8, GSDME, EEF1G, APOL2, HLA-C, UBE3A, ALDOC, TPI1, ARPC5L, TASL, CAPRIN1, LAP3, RPS2, RANBP1, MORF4L1, H2AX, TOM1, DARS1, UBE2M, PCBP2, USP13, UBE2R2, RAD23A, CUL3, MCM6, ANP32E, PSMC5, GMPS, OSBP, DCPS, FAF1, ENO1, EPS15, ELAVL1, LAMTOR1, STAM, GFUS, TUFM, JAK1, BTF3, STX4, NACA, CHMP2A, EEF2, ATP5F1B, YWHAQ, LDHB, YWHAE, B2M, CCDC50, HNRNPAB, H1-4, RAD23B, HSP90AB1, PTPRC, ATP5F1A, TKT, NMI, RACGAP1, DBI, KCTD10, SNRNP200, RDH11, ISG20, ATP11A, SDHA, RDX, STXBP3, EIF3I, RPS15, HSPA8, PSMC3, UBE2G2, TRIM25, CNDP2, TALDO1, MX1, CELF2, RPL19, TANK, ILF3, SRPRB, RFC5, PDS5A, HK1, MYH9, CCT6A, NOAZFP, CLINT1, ATOX1, RPS21, SUMO2, SMC1A, RPS3, UBE2N, RAB1A, RPL24, HAT1, ANXA6, VDAC1, UCHL5, IKZF3, STX7, FASN, TMEM230, NRAS, ITM2B, BUB3, HSPD1, ACSL3, UFL1, USP48, CCDC124, CD83, AHCY, LYN, YWHAG, ACLY, LCK, VCP, RAC2, TIPRL, ATP11B, SLC3A2, IL32, RPL30, ACSL4, TRIP12, BTK, HNRNPA2B1, SBF1, KARS1, ITM2C, NUDT21, CLIC4, TMPO, EIF2AK2, SUMO1, KCNN4, EHMT1, PCM1, OPTN, RPS20, UBE2L3, GAPDH, PKM, VAMP8, CANX, H2BC13, UBR4, PGAM5, KHDRBS1, STIP1, SLC1A4, SLC20A1, ADRM1, OTUD5, TOLLIP, ARL8A, PHB2, UPF3B, PSMD13, BCAP31, JOSD1, WAS, UBA6, SLC2A5, SRP14, WDR1, BTN2A1, PSMB5, LMNA, TFRC, AP2M1, GLS, MDH1, PPP2R1A, SET, USP5, ALDOA, EIF3A, GOLGA7, RBM6, CHMP1B, DOCK2, WIZ, IFNGR1, EZR, RPL7A, PARP14, UBA2, CLIC6, TXN, CARS1, PGK1, PSMD4, PSIP1, PPIA, RHOH, TRAF1, MYCBP2, IQGAP1, RPS24, HUWE1, ARL6IP5, ALDH9A1, HSP90B1, PGD, CYTIP, LDLRAD4, UBE2T, CLIC2, RPL27A, CD46, PHGDH, H1-2, TOMM40, AP2A1, OAS2, MTHFD1, USP7, FAU, SMC3, GPR183, TPD52L2, VDAC3, ARIH1, SSB, PRDX1, GLRX, LRPPRC, HSD17B4, PSMA1, RPL23, PARP1, CPNE3, HNRNPK, HSPA4, H2BC14, LARS1, MACROH2A1, PRXL2B, FSCN1, BIRC6, HLA-E, PSMB1, ATP5F1C, XRCC5, RTCB, SLC38A5, DDX39A, CMIP, SUCLA2, TXNL1, POLR2B, ACTR2, RAB39B, HLA-A, CLTC, RPS12, ILF2, STK10, LEO1, C3orf38, HNRNPU, YWHAZ
Column: LSA-2021-01359_TableS1.xlsx-6_LCL_ctrl1_vs_V335M_Stats-Gene_names; LSA-2021-01359_TableS1.xlsx-7_LCL_ctrl2_vs_V335M_Stats-Gene_names; LSA-2021-01359_TableS1.xlsx-8_LCL_ctrl3_vs_D628V_Stats-Gene_names; LSA-2021-01359_TableS1.xlsx-9_LCL_ctrl4_vs_D628V_Stats-Gene_names

Paper: PMC9481933 (part 5 of 5)
